Paper: PMC4650817 (part 3 of 4)
Gene lists read by software from the paper's tables and supplementary files (Rummagene). Names were converted to human gene symbols, whatever the organism studied; row order is not kept.

Column: srep10204-s2.xls-IndividualClassifier_OV-Unnamed_9
Caption: Supplementary Information
Genes (47): CDK5, CBLL1, PIK3CA, PDE3B, GSK3B, MLST8, AKT1, CSK, JAK2, MAP3K1, TJP1, PTK6, INSR, PRKCA, IGF1R, FYN, LCK, PIK3R1, MAP2K2, MDM4, MAPK1, TCF7L2, ERBB4, PTK2B, MAP2K1, ABL1, ERBIN, TCF7L1, PTK2, WNK1, CDH1, MAPK14, ERBB3, SRC, MAP2K4, ERBB2, IKBKB, EGFR, MTOR, RAF1, APC, KLRG1, ESR1, RRAS2, MAPK3, CTNNB1, BRAF

Column: srep10204-s2.xls-IndividualClassifier_OV-Unnamed_10
Caption: Supplementary Information
Genes (1471): SCYL2, CCNE1, PLCB1, STXBP4, GPRIN3, CYP11B1, EIF4G3, FOCAD, FBLN5, AURKA, CDH9, FGFR4, PDPK1, KLHL9, MECR, CDH11, OLFM3, MAP2K4, RAP1GAP2, SLC60A2, GADD45B, RASGRF2, MAP2K2, FAM47C, REDIC1, WBP11, TPM2, IRAK3, SH2B1, BCLAF1, F2, KHDRBS1, JPH1, IL2RA, NF2, KRT6B, ZNF354B, CHRM2, FAT1, ADGRG5, SEC23IP, CBX8, MLST8, ITGB4, PLXDC1, TCF7L2, ABL1, MAGI3, FAM114A1, OTOP2, KCND2, SLC18A1, HSD17B11, TJP1, BRCA1, HJURP, EXOC4, USP46, TRIM13, CTCF, ACACB, KRTAP5-5, BTBD3, P2RY13, EXOC1, NKTR, KRT6A, COL9A2, CBLC, MED13L, POLR1F, ESR1, CDKN1B, CES3, ARHGEF15, PCNA, MYLK, MS4A1, PURG, AKAP13, RRAS2, PIK3CA, DCK, PCM1, KRTAP27-1, RB1, CHEK1, KRT4, HDAC1, BEND3, ZRANB2, ANKS1A, VLDLR, PCLO, DCHS1, ANKRD7, CPXCR1, PRPF19, ZNF804A, ADAMTS16, OSMR, RICTOR, MET, CSF2RA, PMS2, LAMA2, EPDR1, FEZ2, RBL2, LIMD1, RAPGEF2, ATP1A1, SLC25A4, NCF2, AHNAK2, H2AC17, SOS1, KCNE3, COL7A1, TINAG, LGR4, ITGB7, BRD2, CASP8, C3orf22, NOC2L, MRE11, RTL6, KIF2B, PSMD10, HAGH, PEX5L, WBP2NL, MAPK1, NOLC1, TUBA4A, DPP10, CNIH4, NIPBL, CASP1, CDC25B, MYH13, MFN1, TBX3, KNTC1, ROS1, PIKFYVE, APC, MYF5, LHFPL4, LCOR, ABCF3, PDLIM4, SASH3, SLITRK2, NEURL4, VEGFA, PKD2L1, PTPRS, RRAS, TMEM70, ZNF236, PAPPA2, ERBB4, ACTL8, RALY, MYH7, PTMA, LRRC15, PAK1, ATR, PLD1, ZNF208, F2R, CELSR2, MS4A2, GPHB5, FGA, MYH1, SPAM1, MYCBPAP, IGF1R, PSORS1C1, H4C11, CAMSAP1, HSPA14, KRT72, PODN, RGS18, ZC3H13, BCL2, DDB1, FAM124B, LBR, MYO5C, DAB1, MACC1, BPNT1, CHD1L, TCOF1, INSC, SDC1, ABL2, TAF1, DMXL2, ACAT1, ZNF354A, MYO18A, DCUN1D4, MAS1L, RAD51, MYPN, H1-10, MUTYH, RING1, RIF1, GSK3B, TNS1, MRPS22, CACNA1D, TCF7L1, HMCN1, LRFN5, DDX24, CTNNA1, ZNF479, PSME1, SLCO1C1, ZDHHC23, ULK4, SLC4A4, EFNB2, SORCS3, LNPEP, CAD, C11orf52, ARHGEF9, KCMF1, FAM171B, ST18, LIPI, FAM111A, DNAH10, SMAD7, STMN4, HAT1, CNBD1, RIOX2, AKT2, FLT1, ATM, C2CD3, CD2AP, NOTCH4, GMEB2, PLB1, GPR119, PTPRM, LARP7, CHUK, KIR3DL1, NRXN1, ISX, GIGYF2, PRKCZ, PTER, OR13C5, SH3PXD2B, BRAF, LCT, DOCK2, ERBB3, HEATR1, CDK12, GABRB1, NFKB1, HNF1B, NBEA, RPAP3, SLC10A2, USP21, UBQLN3, RPLP1, CYP4F12, PRSS27, IL2RG, AKT1, UNC5B, VARS2, CHAMP1, CFAP77, CDK5, DYNC1I1, TKTL1, SNRK, RAPGEF6, MEIG1, C19orf47, NUP153, CDKN2C, MMRN1, LZTS2, DST, PTGFR, TRAPPC8, RB1CC1, OLFML1, CREBBP, LMNA, PTCRA, EPOR, RPS6KB1, NR1H3, SLC39A12, OPRD1, CNTNAP5, PLD5, SCML4, PRC1, RP1L1, GRB2, JARID2, JAK3, FAM120C, MRPL42, PRUNE2, RAC1, GART, CDK1, PCDHGA5, OR56A1, PKN1, TMEM132D, PCSK2, MYH3, RPGRIP1, RNF220, HECW1, LIMA1, NALCN, KBTBD7, GRIN2B, PYGM, OSCP1, CSNK2A1, SLC4A5, FANCM, TANC1, SLC4A7, PHAF1, ERCC6, PDE6H, STMN2, RIMS4, GPNMB, CYB5R1, RASA1, FAM167B, PPP2CA, TBC1D25, WNK1, MAP3K11, SETDB1, WFIKKN2, NAV3, CCDC87, RGS7, CSF3, RAF1, TMEM200A, ABCA6, NUDC, BUB1, ACIN1, HECTD4, VAV2, ZNF185, RDH5, NR1H4, CYP7B1, FHIP1B, PKLR, CNOT12, PUM2, ADGRB3, MYH10, ASH2L, HAO1, PKP4, SMAD2, DDX5, SMAD3, ELOA, EYA1, EVI5, PASK, CASP14, ATP6AP1, HIPK1, SCML1, HEPACAM2, DUSP19, EZH1, PDAP1, MGRN1, GTF3C1, ROR1, MBD1, ATP2B4, MSH2, STAT5B, CD163L1, FBXO28, MT4, FOXP2, TRIM23, OR5V1, STX5, BAG5, MMP19, MUC7, PENK, PAK3, OR51A4, LCK, BLVRA, SCN8A, ARHGEF11, CRB1, VGLL4, KRT13, SLC13A1, LUZP4, SCN1A, SF3A1, H2BC21, RAD23A, IQCC, PQBP1, STAB2, MAP2K1, RNASE11, CSF2RB, ARHGEF7, KPRP, GORASP1, RS1, RASAL2, WNT16, MAPKAP1, FAP, L1CAM, FAM47A, TDG, KLRG1, CIZ1, WDR44, PNP, CLDN17, GSTA1, KIF21A, LRFN1, ACP6, CPN2, ARHGEF38, RPRD2, OR10G7, SPATS2L, AASDH, ILK, SLC67A2, SLC9A7, FAM20B, ATP11C, TNFAIP3, OR5F1, CBLL1, ARF6, HCK, APLP2, UTP14A, BFAR, OR5B2, LATS1, NACA, LAIR1, MAGEB16, OR8U3, POGZ, IRF2, TRIOBP, SMC4, CPLANE1, MFAP3L, CDH17, CALML5, BRF1, COL4A5, XAGE5, TMEM176A, AP1M1, BUB1B, PTPN13, MAP3K7, GET3, CEP192, BAG3, PHF3, BRCA2, RBM15, RHOA, NCOA6, CHRM3, CUX1, ARFGEF1, PREP, C8orf76, SCN3A, GTF3C4, WDR47, TBC1D21, SLC6A2, ZNF691, STK11, NINL, USP4, OC90, NSMAF, CORO1B, RIPOR1, TIAM2, KCNN1, WNT4, KRTAP19-4, ST3GAL2, GPR149, PRKAR2A, STAC3, SUPT6H, BMPR2, ANKRD35, SAMD9L, YTHDF2, KIF21B, AR, KAT6B, STK10, SCN10A, MDM2, LRRC47, VWA3B, BCL9, C9orf72, PTPRZ1, ITGA6, COBL, ZNF16, HDAC11, DLX2, CNTRL, PLCD4, SPCS3, CCND1, SLC8A3, GRM1, ACOX1, FAM13A, RAD50, TMC8, ZFPM2, EPC1, SERPINA3, CNGA3, DPM1, USP14, RNF144B, DNAH5, CEP170, POU5F1, TRPC3, ATF1, PTPRF, ZBTB20, MGAT4C, CYP2A13, KHDRBS2, ITPKB, LYN, ECT2, DEFB118, ZSCAN10, BMX, COL6A3, SMO, TRIP11, KCNA3, CTNNB1, TAF6L, UIMC1, RBM10, PITPNA, KYAT1, SRPK2, NAV1, CD163, TOP2A, CCDC39, SUPT5H, TSC2, FAM47B, PDCD5, GPR34, GSS, SNX7, CNGA1, RASSF2, APOB, ZDHHC12, ERCC6L, BOLL, PSEN1, MADD, NFATC2IP, DARS1, MATR3, PCDH20, NES, SOX5, ZNF583, GAB2, EFEMP1, EIF2B5, DENND10, CACNA2D1, NTNG1, PPM1E, PTPN12, RREB1, TXNDC15, BID, MAST3, NARF, SRC, PCDHB9, TIAL1, ARID1A, DNTTIP2, PRR15L, ECH1, ZFTRAF1, EMSY, HASPIN, OR4S2, ZNF706, FES, LRP2, GABRA6, CD244, TBX5, ABCF2, OR2M2, SIGLEC12, NUMA1, TMEM94, EPB41L3, DENND4C, POLD3, IKBKB, SPIN3, HRNR, ABCC4, PMPCB, KTN1, CAP1, PTPN11, B4GALNT2, OR52N5, RHOC, SPRY2, DNAH3, MC2R, CYP4A11, CEP350, SPEN, CCDC88A, OR6B3, ODAM, CRACD, ZEB2, ODAD2, AOC2, ZNF222, AVPR1B, TTN, H1-1, PCDHGA10, STAT1, CACNG6, CD19, SIPA1L1, KRTAP10-9, PNN, ATP13A1, SCAMP3, KIF18A, HNRNPH3, EIF2AK3, NXPH2, TUBA3C, CACNA1C, PPP1R10, ZKSCAN5, GLRA3, SHC1, COL6A6, CHEK2, TYW3, FLG, PABPC3, HACE1, MAP3K1, COL22A1, PPP1R3A, MYL4, CKAP2, IGSF22, SALL4, PACS1, ATF7, DAGLA, TTK, ZNF407, HNRNPA1, ZBTB16, CDH1, UXS1, DTX3L, CSN3, ABLIM3, KRAS, BDKRB1, RNASE9, TARS3, NLRP3, ZNF264, CRTAM, WRN, ALG2, SACS, RTN2, RELA, SMC1A, PTPN14, LRPAP1, HIF1A, CALM3, PTDSS1, H2BC17, SNCAIP, H1-2, TUSC3, MORC2, HIVEP1, ACVR1, FAM24A, LARP4, CNTNAP1, EP300, TPO, GNAS, TOM1, MMP16, RASGRF1, IQGAP2, CAMK4, MYH11, ADCY9, ANKRD29, CTNND2, STUM, ERI3, ERCC5, SH3GL1, MAP3K5, SCEL, KCNJ15, RELN, CPNE2, ARHGAP35, MFSD11, CDK2, ZNF718, TG, PPP1R9A, ASB12, PKP2, PCDH15, BOD1L1, ITGA2B, ACTRT1, MYRIP, PYGO1, GPS2, RNF169, PTCHD3, SRSF11, CARS1, CDC27, SEC63, PDZD2, AHCYL2, KLK7, ASPM, DIAPH2, MYOM3, XPOT, ARFGAP2, FGF23, TAOK3, HSP90AA1, SLC12A6, ST6GAL2, SRRT, TBL1X, PIK3CG, ZNF746, PXDNL, ASXL3, ARHGAP36, WDR5B, RPS6KB2, YOD1, UGDH, TGM3, CBLN4, DNMT3A, RPP40, TMPRSS15, MSH3, MYH4, GTSE1, ECE1, HKDC1, WDR74, OR11H6, OR9G4, PRKCI, EPHA2, CEP95, RFX5, ADCY1, GPR132, CTR9, PRKCA, CDK5RAP1, RHBG, COPA, UBL4B, SETD2, LARP4B, FHL5, AFF4, OR4K2, RIMS2, PTCH1, H2AC11, MCHR2, RTP1, COL15A1, GPR101, CENPE, FUT9, SLC5A7, DDIT3, SP100, LRRK2, APTX, SLC45A4, RBM47, KCTD8, SGK1, NONO, PRKCG, MON1A, SYNJ1, PREX1, PAH, NCAN, OR11G2, CETN1, SOSTDC1, G6PD, HAVCR1, SPANXN3, SERPINB5, KIT, NUP98, H1-6, HUWE1, EPHA7, SMARCB1, EDC4, FOXJ2, TRPS1, CASP3, ERBIN, SYNGAP1, TPX2, GLI1, HTR2C, MARCHF2, YTHDC1, ARID2, JUN, CDA, AHNAK, FRMD6, MYC, YWHAG, PINX1, CLDN18, NLRP4, NPPB, NUF2, MLH1, DSC1, ACTBL2, SLC45A3, PTPN6, PLXNA4, STK24, ICE1, OVGP1, PELI1, PKD1, ZC3H14, THRAP3, MAP7D2, ZNF318, PROKR2, GPX6, LRP1, TRA2B, ATIC, SPTAN1, LAMP3, INSR, EIF4ENIF1, SSX2IP, GRIA2, MID2, FBLN2, SMC5, TMPRSS3, APOD, ATP9A, UBR5, REPS2, NRAS, F5, PPP2R1A, NRG1, CDH10, MTTP, ZFHX3, MYG1, SLC28A2, CSMD3, OR5H2, ADAMTS20, C7, FANCE, P2RX1, MUC17, SNED1, SI, VAV3, GDF3, RFTN1, BLM, ANXA2, PTK2B, TCF12, STAT6, SSRP1, KAT6A, UBE2Q2, SLC39A11, TSPYL1, NUP42, MIB1, GMCL1, PTPRT, MTOR, GABBR2, NLRC5, TUBG1, ERBB2, PDXK, OR2T34, DNTTIP1, SCN3B, ADCK1, PTK6, MANEA, DGKH, RAB11FIP1, ADCY2, GAL3ST4, VPS13C, YWHAE, ARPC1A, ALPP, ELF1, TP53, GSTA2, OR4C46, CHD8, BCHE, KCNIP3, TARDBP, PPP1R11, IQSEC2, RCSD1, TMOD2, AKAP4, PPM1A, CXCL8, PAGE2, OMD, CDK17, STARD6, CHMP4C, SLC37A3, SMTNL1, DDIAS, RSRC2, TRAF1, ZEB1, COX6B1, TP63, GZMA, F9, SPP1, PIK3CB, CEACAM18, MT1B, QSOX2, PRRG3, PARP10, AP1M2, NDRG1, FLG2, HDAC2, DOCK11, AURKC, NEUROD4, PDE3B, VPS18, SPECC1, CEACAM7, SIX4, GOLIM4, ABRA, CCT8L2, RSBN1L, GMPR2, WDR75, TRRAP, ZBTB5, MSH6, IRAK1, OR1I1, APPL1, ACP3, CREB1, ACAD11, EPS8L3, UTRN, HBD, COL5A3, LRRFIP1, CLIP3, PSMC3, CDK13, AP2B1, PLA2G4A, PTPN18, EP400, SON, OR4L1, ACE, PPIG, ABCB7, CRTAC1, CASP5, COL6A2, PRPH2, MAML2, ABCB4, IDE, VWF, HPCA, USH2A, HOXD10, BARD1, PRR11, ALB, ELAVL2, ITIH5, NEXMIF, PRKDC, OR6A2, PSD3, CNTN1, TSC22D2, GGA3, AKAP6, GPR141, KLF15, TFRC, TFAP2D, IL2RB, GABRE, RHOT1, FMO5, CDC42, COL9A1, OR10X1, HCFC1, SRRM1, GCNA, MTFMT, NDFIP2, SACK1A, MAPK3, RAB11B, UBAP2L, MAGEA1, TBC1D2, ANKRD11, IQGAP1, SLITRK3, HSPA4L, IL2, STK38, CC2D1B, EPHB3, ZNF638, OR8J1, RFC1, NR4A2, PTPN3, FBXW7, PEBP1, B2M, PCDHB13, EPHA1, ADSS1, MTCL1, MAPK8IP3, LIAS, ROBO1, PAK2, KCNJ1, UBC, LIMK1, SHROOM2, POLR1G, CHMP1A, MYCBP2, SACK1D, MAGED2, JCAD, DNER, S1PR3, ARHGEF40, MLXIP, RAB28, YBX1, OR5B21, OR6C75, STAG1, RBBP6, IRS4, SRRM2, JAK1, MAGEA11, NUP210, CENPP, CLEC14A, CARTPT, CYFIP1, MGAT5, HTATSF1, ANXA6, LAMA3, TOPBP1, VPS13B, ERN2, GSK3A, CHD6, DAD1, ZNF462, LPAR4, OR5M11, RSF1, OR10H1, GNPAT, EIF2D, SMAD4, CORO2B, TCP11, EPB41, PGLYRP4, GLI3, BST2, CUL9, SNTG1, SIN3A, STYK1, SETD1A, LAMA4, EGFR, ARMCX2, PTEN, DSG1, KIF24, TENT4B, MRTFB, IQGAP3, KDM5C, PRKCQ, JUP, NEBL, DDX46, CSK, RYR2, UBLCP1, PRPF4, CLIC2, PPDPF, DDX39A, BIRC6, EIF3K, ZNF777, PLCXD3, LRP1B, AMOT, SLCO1B1, GGA1, USP15, MAST2, CXXC1, PLXNB2, DACH2, ZFHX4, PXDN, AMBN, FABP3, MAPK14, GNA13, PDGFRB, CNTNAP2, IRS1, PRSS16, ABCA8, ANK1, TAS2R1, ATP2B2, FGFR3, HRAS, SUMF2, TYK2, IK, RYR1, IL21R, AACS, ADAMTS14, MTUS2, CENPF, PGM5, PTGIS, PIK3R2, ST3GAL3, MAP4, OR8H3, RAPH1, EVL, MKI67, CA9, MED1, POLR3E, STAU1, MOGAT3, DHX8, POLR2I, FREM2, PRKAA2, FIGNL1, FHOD3, PHC2, JAK2, MDM4, POLA1, CA14, MUC1, ITGB3, WIF1, HAS2, KCNE4, ADGRE3, PPP6R1, COBLL1, EGF, LRRC7, GAB1, MTDH, SLC8A1, ARMS2, EPHA3, TRPM2, KCNS3, STAT2, REG4, LDLR, MOSPD2, TLE4, LPCAT1, TGFBR2, SARS2, SSH1, TTF1, PTPN1, STXBP5L, IRF3, SLC20A1, DLG4, ARID4A, ZNF609, BRME1, BMPR1A, MEST, ATG3, NEUROD1, KIAA1614, ANGPT1, RABGAP1L, PKD1L1, PICK1, PPBP, PTK2, ASAP1, BBX, CLGN, SPTB, SCN2A, LRBA, KCNJ12, TRIM39, MARK2, CHD4, NF1, FYN, GP2, ZNF70, MED22, SETX, WNT11, MDC1, OR5D16, UBB, ZNF800, MGA, ELAPOR2, PRAMEF12, OR5B17, ABCA1, IL4R, THSD7B, TRIM58, PAX3, MSMB, RNF157, C19orf53, CCAR1, KDR, TBX4, CEP72, CENPQ, DEPDC5, RIDA, RBM7, PROM1, MED19, COPB2, BRD9, TACC3, ELOVL3, VSIG2, SPR, SCAF11, SEC23A, DOK2, GALNT1, ANK2, HERC1, RPA1, MTERF3, CDK4, PPFIA4, CHML, ALG10B, CLTCL1, PCDHGA12, ZMAT3, CLVS1, CYLC1, FCHO2, CAMK2B, ZFAND2A, H2BC9, PGAP1, RPL32, NTRK3, PLEKHG4, TICRR, KIR2DL4, SMU1, OR5AK2, CLEC4F, SLC24A2, TAS2R8, NDE1, F8, PIK3R1, DYNC1LI1, SMARCAL1, OR5P2, SDCBP2, STAT3, BDKRB2, EPHX1, OR10A7, DUSP9, IGF2BP3, MYH2, OR4N2, EIF3E, SLC23A2, TBC1D5, BACH2, ANK3, SLURP1, CIC, ACTC1, HS6ST3, SP1, PRDM9, IFNA13, CYP2E1, SCAF1, MYO3A, ADAMTS4, RBBP8, OR1K1, DNAAF4, KCNH7, TMEM209, FLNC, NCOA3

Column: srep10204-s2.xls-EC_predicted_BRCA-Unnamed_1
Caption: Supplementary Information
Genes (845): ELK1, MEF2A, SMAD4, IRAK4, RBBP7, TNFRSF1A, MAPK8, VCP, CDCP1, PABPC3, MDM2, MAP3K11, PLA2G4A, CAD, NLRC4, CDC42BPG, WNK1, CEP55, MAP3K13, ESPL1, ARG1, BCR, PIK3R3, RARG, CDC42, JUN, SETX, ATF2, RHOA, HSPA8, SULT1E1, TBP, ZFPM2, MAP3K10, FAM120C, MSH2, ASXL2, CBLB, MAGI2, HLA-DRB1, MXD1, PDGFB, GTSE1, ABL1, PRKD2, PPP1R3A, MAPK11, MAP3K5, APOBEC1, MARK1, NTHL1, GPSM2, ERCC6, TBC1D8B, MYOD1, FCER1A, CCNA1, MAP3K14, CAMK2D, WRN, RETNLB, GRB10, RRAGD, RTN4, DAXX, DDX11, ACTBL2, DYRK1A, REL, SETDB1, NEK9, ITGB3, ITGB4, HNF4A, FGFR1, GHRL, TAOK3, STRA6, PIK3C2B, RUNX1, PBX1, SYT11, GATA2, USP36, DLG4, DNM1, MECP2, BCOR, GRIK2, TFAP2A, ITGB3BP, MLLT10, FRK, VEGFA, RASA1, CCR7, GSK3B, ING5, CDC42BPA, STK4, CBL, PTPN22, KIFC1, TAOK1, HS6ST2, MYH10, PAFAH1B1, RBP1, DOK1, EGFR, TOPBP1, CUL7, PRKCA, SLC9A2, UBE2D2, CDK13, CCAR1, PIK3CG, TSC2, CCN2, ESF1, ITGB1, NIN, BRMS1, IL23R, SESN2, RECQL5, IL27, RAD21, CSK, RFC1, IL33, HDAC6, TGFB1, STAT6, ANK1, MET, HNF1A, TRAF2, HDAC1, POLA1, TFAP2C, ERN2, TTN, C3, ROCK2, STK17B, CREB1, SIRT1, TERF2IP, MAPK14, RUNX2, NUAK2, FOXM1, AKT2, TBC1D4, MTOR, TLR3, GAB2, RPGR, PCSK5, BRSK2, ENPP1, AURKA, CFH, DCP1A, BCL9L, PRKCQ, STUB1, PREX1, RAB1A, SELE, ZBTB16, BLK, DHX9, ANXA6, PRKAR1A, SPO11, OFD1, POU2F1, EPC1, VAV3, CDC27, MADD, ERBB3, SOX9, LRRK2, ARID1A, TNF, FBXW7, PAK6, SUPT6H, PRKCE, NAV3, PAK1, DNAJB7, MAPK10, CSNK1D, RELN, TOB1, SIN3A, HIPK1, NLRP2, VLDLR, VCAM1, CHD3, FGFR2, NPM1, CDYL, MDM4, GAB1, BRF1, THRAP3, DFFB, DYNC1H1, ZC3HC1, MMP3, PGD, TLR4, WNT7A, ATAD2B, MAP3K1, INS, RIF1, WNK3, KAT2B, MAP3K7, HPSE, DKC1, PLK4, GRB7, MELK, MEOX2, TLR7, PPP2CA, JUNB, APC, H2BC21, PAX5, CARM1, PITX2, CSNK1A1L, CITED2, INTS6, FOXP3, BMP2, SMAD3, MAP3K20, LIFR, ANK3, TGM2, MAP3K6, NPAS4, LIMK1, TP53BP1, APH1B, DHCR24, FADD, MAPK7, HUNK, LIN54, DCLRE1C, TNFSF4, CD40, SSTR3, BCL2, SUPT5H, BCL9, CXCR3, KCNH2, ROCK1, YES1, H1-6, TCF4, MED13, STAT5A, WT1, MASTL, NHERF1, JAK1, KRT1, EDN1, CHGB, EIF4EBP1, STK11, CAMK1G, RPTOR, POLR2B, LUC7L2, SERPINA1, STK31, ETS2, MBD1, TAOK2, PJA1, RGS3, SPEG, FLT3, MARK2, SYK, AKT3, PGR, MTM1, SMO, MED23, SPAG5, NEK5, IFNG, PRMT1, CD69, MTA2, ARNT, MBD3L1, LBR, DYRK2, PRKAA2, FOXO4, TGFBR2, DMD, BMPR1B, ELF3, PPARG, PPARGC1A, MYC, PTPN11, FAS, NRAS, BCL2L11, PRP4K, RAC1, ATR, TBK1, SIGLEC7, ARHGEF1, NAV1, DCTN2, FOXA1, AVPI1, PHKA2, PKN3, JAK3, CBX8, SRC, MAPK4, POLQ, GNAI2, ESR2, CCT3, YWHAE, IL5, MEF2C, ATRX, TRRAP, ECE1, PMS1, VAV1, GLI3, NEFM, INSR, DLG1, MAGEB18, WEE1, PICK1, STAT3, IFI16, PTBP1, MAPK8IP3, RHEBL1, CDK11B, MAP2K2, FOXO3, PSKH1, IL1B, FGF7, MERTK, IRS4, CFAP44, RPS6KB2, EEF2K, PML, PRKACA, CTBP1, PTK2, PASK, HDAC9, TICAM1, FANCE, NTRK2, TSC22D1, FANCD2, RRM2, PDE3B, TRIB3, HLF, CNOT12, GRB2, CCNB1, RBL1, CCND3, TCF7L2, PKN2, IGF1R, APEX1, NRIP1, EMSY, ZAP70, POLR2A, STK40, NECTIN2, TRAF6, FLT1, CDKN1A, NFKBIA, PLAU, BABAM2, PI4KA, AR, TNFRSF11A, AGT, MLH1, GGT1, SHH, FMNL2, BMX, NR3C1, EIF2AK2, IL2RG, NFKB1, IL1A, LXN, GAB3, TBX3, NR1H2, PSEN2, CAV1, VRK1, PRKD1, HMGB1, CD1D, MAP1A, HPS3, ARID1B, CDC37, ETS1, MAP2K1, DMC1, FHIT, NPDC1, WWC3, PLCE1, CSNK1G3, CSNK1E, STAT5B, PIP4K2C, PTEN, PDCD11, PGLYRP3, PHKA1, RINT1, FER, STAG1, SMAD2, NCOA6, RPS6KB1, PIAS4, MCM3, XRCC6, ATN1, ITPR1, STK25, MED7, KSR1, MOS, TNFSF10, SOS1, UBE2A, FASLG, ATXN1, ODF2, LCK, PRKX, CD19, DOCK11, BLM, RPS6KA2, EEF2, MAST3, ENPP2, TOP2A, SGK2, MRTO4, CHD4, UBC, NRP2, DNM3, TRPS1, SAT1, ALPK3, PRKCB, SSRP1, ANKK1, KITLG, SLC4A5, NEK6, PPP1R3B, GATA1, XPC, ELL, CAMKV, IRAK2, XIAP, GRIN2B, PCNA, PRKCI, CBLC, EID2, CD2, SP3, HDAC8, MAP2K7, OBSCN, JAK2, MEN1, TLR2, RPS6KA5, KLF4, PTGS2, UBE3A, PAX2, IL12B, PDGFRB, ARAF, TADA2A, RHO, SCGB1C1, PKD1, CASK, MYF6, PARP1, APP, CASP3, DSEL, RAF1, MNAT1, MAP3K4, TEC, BAX, RAD50, TNIP2, MAPKAPK2, IRAK1, IKBKE, STK38L, APOB, PSIP1, SUMO1, TAF1, HSP90AB1, ITPKB, MAPK6, TSC1, EGR1, DDIT4L, MRE11, MTBP, UCP2, DAPK1, CASP14, PAK3, NCOR1, RBBP9, IL6, SMC1A, TASP1, EPHB1, HDAC2, NCOA3, FHL2, SPP1, CDKN2A, RAG2, MYCBP2, MAPK3, SKIL, MAP2K3, FOXO1, ELP1, DCP1B, TANK, PRKDC, TRAF3IP2, TSGA10, FN3KRP, TRPM6, HDAC5, FIP1L1, USP32, PDIK1L, OCRL, AAK1, PRKG1, UBE2I, EGF, HMOX1, GPRASP1, IKBKB, E2F4, CDK6, COQ8B, EFNB2, NEDD9, RET, PLCG1, SIK2, CTCF, TXK, MEF2D, TEP1, SRGAP1, CDC25B, ACVR1B, DNMT3B, MDC1, RAD54B, BTK, ACTA1, KIF1B, LIF, BID, ACBD5, PRDM1, HCFC1, SUPT7L, PTPA, DHX30, BRAF, PIN1, CAMKK1, KSR2, CELA1, MYB, SNW1, EPOR, PCSK9, CUL4B, CDK5RAP1, SERPINE1, IL1RAP, MAP4K1, HDAC3, NCKAP1, NR4A1, TAF1L, SP1, BUB1B, LYN, PRKCD, CDK4, SF3B1, HGS, PAX3, NF1, E2F1, RPS6KA3, SNRPN, ZNF587, IL4R, ILK, CPS1, MMP9, CHD1L, ABL2, SPEN, ARID4B, GSK3A, ING1, IL4, FN1, VRK3, MAD2L1, SHC1, BCAR1, DMPK, CYP7B1, ZP4, TPR, ANGPT1, DLC1, SMARCB1, MAP2K6, CSF1, GRK2, G6PD, ERBB4, CASP6, PTCH1, FABP4, BAK1, SRPRA, IFNB1, PRRX1, PIAS2, CHEK1, NFATC4, CDKN1B, FANCA, MAPT, MCL1, ARID3B, DAB1, MAP3K12, CAMKK2, RARB, ETNK1, AOAH, GNPTAB, CTNNB1, TRAF3, CASR, TYK2, USF1, DDR2, IL6ST, TP73, PIK3CB, HSP90AA1, SLC4A11, BACH2, CCNA2, CCNE1, TJP1, EWSR1, CA9, HIPK2, NCF1, TNIK, ERBIN, NGF, CDC25C, IKBKG, MAP3K8, HAND2, NTRK1, MCM4, NLK, MCM7, IRS2, IRAK3, RIPK1, YWHAB, BRWD1, SGK3, HUWE1, SIN3B, SMARCA4, AKIP1, GNL3L, PNCK, TP53RK, IL2, HMGN5, SCYL2, SMG1, NUAK1, CREBBP, NR0B2, CITED1, TBL1XR1, CD4, BCL10, CR2, MAP2K5, EED, GPRASP2, NRK, CENPF, FLNA, ERCC3, PLK1, CIT, MAST4, SH3KBP1, EPS8L1, PTK2B, ADAMTS1, TOP1, PTPN12, HIF1A, TUB, RAD9A, TFDP2, COASY, NFKB2, HRAS, PAK2, BCKDK, PARP15, RFC4, TTK, ITSN2, NCOR2, GRK1, MYO7A, CBFB, ARHGAP29, GAP43, RREB1, BAZ2A, DOK5, ACTG1, BTC, KCNN2, PIK3R1, ESRRG, ITGB2, IRF3, MED15, ARHGEF6, ARHGEF2, TNFSF11, MAX, EDA2R, LCP2, MGMT, RBBP8, ACTN4, IRS1, STAT4, FES, RPS6KA6, PCYT1B, EPS8, NCOA2, DNTT, CDK7, PGK1, AFDN, PRKG2, ZEB1, KIT, CIRBP, WAS, TNFRSF11B, PLVAP, MAPKAPK5

Column: srep10204-s2.xls-EC_predicted_OV-Unnamed_1
Caption: Supplementary Information
Genes (1354): GRB2, ANXA2, UBB, INPP5D, SERPINA10, STKLD1, BAD, XYLT1, SNED1, MCM3AP, PTK6, CHN1, NEK1, KSR1, ITK, SCLT1, MAP3K11, IFNG, TNIP2, SYK, TAPBP, CHEK1, GART, F2, MATK, SCYL2, CDC7, CDK16, NEXN, POLQ, VAV3, HDAC3, STAB2, ARID2, STRA6, ERCC5, GALNT1, PLK5, CDK17, DNTTIP1, PRKX, CIC, UHMK1, EFEMP1, WNK3, KIAA1217, NUMA1, DAGLA, DAAM1, ARID4A, MYO7A, ANKRD6, DOP1A, SHROOM2, COL1A1, DLX2, MYCBPAP, NCOR1, CDH5, TYRO3, AMPH, PDE10A, TPRX1, MAP2K7, DNTT, TRIP11, ADAMTS14, TRIO, PLCB1, CTNND2, PTPN21, PKN1, PLEKHG1, CCDC88C, LEMD3, UBE3A, TP53BP2, PLCB2, HIVEP3, GSK3B, JAK3, NBEA, STK38L, RIMS2, CHEK2, HDAC4, WNT11, ATP9A, ABCC10, GATA4, PENK, EVI5, NFKBIE, RAC1, CASP3, ERBIN, HTATSF1, STAT5B, BPIFA3, CSNK1D, EDN1, NES, MAST3, TG, PHKA1, BPIFB4, COQ8B, SHC1, FGFR1, VRK1, CXCR3, GTF2H1, SPECC1, DOCK2, MAPK3, BCL2, BTRC, PTK2, KCMF1, FYN, SEC16B, NFKB1, EIF2AK2, PPP1R12B, IL4, DPP4, GADD45G, MYOM1, COL6A3, CLDN17, ESR2, ING5, RIOK3, PFKFB3, CD163, RAD50, EMSY, AFDN, PDGFRB, ITPKB, PRAG1, LTBP1, BIRC6, CDK4, CLASP2, ATF3, GOLGA4, NR0B2, CDK3, SMAD9, TAF1, EIF3E, TAOK2, TXLNA, NR1H4, DVL2, GP2, RASSF2, FAS, QSER1, PLK3, SETD2, GFRA4, RNF157, CDH2, ZSCAN10, SULF2, LRRK1, LTO1, BMPR2, RELN, PRNP, TSHZ3, STK16, CAMK2G, PTPN1, ADCY1, ACVRL1, DNAAF4, POLR2L, TET1, DOCK1, MAK, CYP11B1, TOM1, CUL7, PRKDC, MAN2B1, SMAD4, NR2F1, CHN2, PIGO, PALB2, IRAK1, GZMA, WHRN, BBX, MGAT5, F2R, SLC16A14, DLC1, INSR, EPHA3, CPAP, OS9, PTPRS, NEK9, PYGM, BUB1, PLD1, WDR5B, CACNA1C, PIN1, MT-ATP6, MRTFA, CAD, ULK4, LGI1, PCDHGB7, BAX, FOXB1, PTPN13, DDIT3, CIZ1, SETX, CRTC2, LRP5, POLD2, SMC1A, NIPBL, SLC9A7, CCND1, MRTFB, PTPRC, TFRC, RHOT1, KLF11, PHKG1, MAPK14, ANK3, CXCR4, ATF1, TNK1, PLAT, EPS8, NCOA2, GAB2, IKBKE, NCBP1, XPO1, PLB1, TEX13A, USH2A, EPHB1, HERC2, NPHP1, TNRC6A, TTK, PML, COL9A1, KLK7, SCAMP3, MAP2K4, IL10, MGRN1, GRAP2, SCN2A, PLAU, SLC4A4, GRK3, RBBP9, BRSK2, ARHGEF9, CDK14, NPPB, TDP1, AKAP6, CCDC88A, CAMK2B, CDH22, SKP2, HDAC2, IL5, PTER, DAPK2, BCR, POU2F1, YBX1, TP53, TRIOBP, NLRC4, AGTR2, LAIR1, CTSD, ATP6AP1, TLR2, DOCK11, ARHGAP32, XPC, ZNF236, GATA3, ZSWIM2, ATR, SIK1, TGFBR2, ATP13A1, DAW1, NUMB, BRMS1, PHOX2B, CARD14, SUMO1, CEP72, BCL9, FHL5, PLOD3, CNTN1, STK35, PKN2, ACE, LRP1, XIRP1, SNAI1, TNS1, TIAM1, AURKB, RBBP7, AGBL5, DRD1, FLG, RIPK1, WEE2, BOC, LATS1, CAMK4, SCN8A, PPARG, PSEN2, ANGPT1, ZNF746, ABCB1, TPTE, PAQR8, POGZ, SIN3B, SSH1, ETAA1, PGAP1, BRSK1, MYH9, RXRB, TSC1, DYRK4, ATP1A1, LOXL4, AXIN2, STK17B, SOX6, USO1, EPHA4, IGSF10, MAPKAP1, GNPAT, DYRK1B, RAD9A, PPFIA4, FGFR3, G6PD, RBBP8, PRKCD, IGFBP3, TRPM6, HBEGF, NF1, MOS, MARK4, L1CAM, EPHA1, SUFU, PTEN, RAB11FIP1, ZNF608, OGT, PHF8, RGS7, GATA1, RNF25, FANCA, MT-ND3, SMU1, COL3A1, CHD8, NCKAP1, CCAR1, MFN1, BCL2L11, AGT, KIT, TIE1, CHD6, EP300, CSNK1A1, ITGB2, MCM10, PI4K2B, SRC, RRAGD, BDKRB2, LAMTOR3, CDK9, IL6, PRKCZ, PTPRT, PITPNM3, TANK, SPTB, EIF2B5, PPP1R3A, CNTN2, CD28, LENG8, TJP1, RELB, RAD54L, INS, RILP, PCSK9, YWHAH, PRKD1, HIF1A, ATF2, PTPN18, RNF213, ELN, VIM, EEF2K, ARHGEF10L, CNTNAP1, PRC1, IL17RC, POLR2C, ST3GAL3, MITF, BPTF, HLX, MET, PPARGC1A, DCT, DNMT3B, IL17RE, TYK2, GNAS, STUB1, DUT, PRKACA, FGFR2, ALB, PRKD3, CSF2RA, CDH9, EID2, UQCRC1, NUF2, ATAD5, PKHD1, MDM2, TCF7L1, FOXP2, DCTN1, NEK5, TIMELESS, NUAK2, ATP11C, EGFR, IL16, PIAS4, WNT7B, RAF1, DSCAML1, GH1, HIVEP1, ABCA6, SORL1, ALPP, PKDCC, MAPK8IP3, GTF2F1, COMTD1, MBD3L1, RAD54L2, E2F4, CREB1, FLAD1, PKP1, TNXB, EPHA7, PDGFRA, DDX5, PCDHGA12, AAK1, GORASP1, ASPH, CASK, IGF2, IRS1, CCT5, LTK, TAF6L, ARFGEF1, MAP3K8, BRF1, DGKA, TSHR, MED1, CD44, CEBPB, PLXNB2, NTRK3, WRN, CDKN2A, DLG4, USP4, IFNA13, HACE1, CDAN1, PSMC3, DAZAP1, ADGRF3, POLR2A, GAK, STYK1, IL21, VHL, MYLK, DDIAS, MMP16, IRAK4, MYO5A, MDC1, PGLYRP4, PTN, CD86, THOC3, YWHAE, FOSL2, ZBTB16, CASD1, ITPR2, LCOR, PDZD2, AOC2, ZNF16, ZNF45, JAK2, MAGI3, L3MBTL2, PTPRF, RP1, EIF2AK3, MUC1, ACAD10, GLG1, EZH1, MDM4, EPHB2, OBSCN, IL2, PAK1, MGA, PROKR2, BCL2L1, ANKRD27, FASLG, STAG1, GFRA1, SBF1, ACVR2A, CASP5, ELK1, LTN1, PPP1CA, PQBP1, CDKN2C, RYR1, LDLR, NR4A1, LIME1, NCOA3, TP53BP1, TYW1B, NHERF1, PABPN1, ILK, PREP, TUBA3C, TBX4, CABIN1, NGEF, KBTBD7, SH3GL2, FN1, ACTG1, DCHS1, CDK2, PIM1, APC, IL2RG, POLR2H, SETDB1, SP1, PARN, CADM3, SNRPD2, FLT3, DCP1B, MAPK11, CHD4, WNT6, PREX1, CACNA1A, TNFSF11, PLK1, DCLK2, GSS, MAPK7, RALGAPA1, TEC, EPS15, ZMIZ2, NUP160, APH1B, PBK, CCNT1, SP100, DOCK8, RNASEL, PLK4, MTFMT, CDK18, JUND, CIT, ERN2, KALRN, ACAD11, SIN3A, POLR2J, PAK3, SLC30A1, SIK2, GYS1, CEP250, FDX2, PDGFB, SALL1, MAST2, TNFRSF11B, LRRK2, NCK1, RREB1, SDC1, PRKAA1, IRS2, AR, TSSK4, F13A1, ITGAL, BACE1, PTK2B, BACH2, MAGI2, TRAF3, TBX5, TTBK2, GC, WT1, DOCK3, GABPA, NCOR2, ABL1, TLK2, HDAC11, SLC60A2, PTTG1, GAL3ST4, CRK, DLG2, MCM4, SALL4, CDKL2, FIGNL1, FAM20B, SOCS1, LMNA, GALNT13, SLC4A7, TOP1, AATF, CAMKK2, THRAP3, SPRED2, ADNP2, MELK, KNTC1, DSG1, S100A4, TBC1D4, FBXO38, CLK2, NAV1, EPO, LIG4, RGS18, MEST, NEK11, BCAN, ECE1, GRB7, THBS3, ESR1, SAP18, MAP2K2, ALPK3, KMT2A, PHACTR3, HERC5, FOXO1, ZEB1, MTA2, IL21R, BOLL, ZFYVE9, PRKCG, ARNT, CDKAL1, IL7, THBS2, TRIB3, CCDC6, CPAMD8, MMP21, HMCN1, FLT4, DUSP19, FBN2, MAP3K15, STK26, ZBTB38, FGD6, DKK2, SNRK, SH2B2, JAK1, CSPP1, PTPN12, EPHA8, WNK1, PTPN5, ADGRG7, BCORL1, PABPC3, STAT1, SCNN1G, SLC12A6, CLU, RNASE11, NUDT13, NTRK2, YY1, SH3PXD2B, CDK6, HIVEP2, UBE2I, IRF1, THOC2, WNT16, THBS1, LEP, ALPL, SLC30A8, NUP42, CUBN, CHUK, EYA1, XPO6, B2M, PMPCB, WNT9A, EDA, PAK6, VAV2, VAV1, DIAPH2, SMC1B, SOX10, VWF, TUBA4A, UNC5CL, PRKCB, TRIT1, GPHB5, F5, POLM, GOLGB1, ITGB7, HIPK2, MAST4, BARD1, MAP3K2, YWHAG, ERBB4, MCL1, RFTN1, RRAGB, SAMSN1, PRKAR1A, ABCA1, ACVR1, AREG, EPHB3, SMAD5, FHOD1, TRPM7, RRM2B, BDNF, GRIA2, SCUBE1, RASA1, ARHGEF1, LATS2, MAP2K5, HIPK1, FZD7, SAMD9L, MAP3K13, PRKCE, MYO3A, TACC3, C9orf72, BCL9L, DCLK1, C19orf47, MAP3K5, KAT6A, ERC1, ERBB3, CBL, CCN2, CDK7, PRKD2, IL4R, CXCL12, KHDRBS2, SBK2, RUNX1, TNS4, NEK4, JCAD, IRF7, TNS3, PRLR, STAT6, PCNA, E2F7, LBP, ZDHHC12, LMTK3, NR3C1, MCM5, TIAM2, CAV1, KDM5C, NCAN, MAP3K4, MYH11, IQGAP2, SGK1, FANCD2, RYR2, RUFY1, JUN, TBX3, FER, AKAP13, MKNK2, FGFR4, MAPK4, ROS1, TRRAP, DOCK6, EIF4ENIF1, ZSCAN21, IRF8, DNAI4, TBC1D21, PGLYRP3, CADPS, JARID2, NFKBIA, SOS1, KIAA1614, PITX2, YWHAZ, KIF26B, DOK2, TFAP2A, STAC3, CASP1, PRPF4, HSPA5, NTRK1, SH3KBP1, SGK2, BPIFB6, CALM1, ITGA4, CAMK2A, FOXO4, IDE, PSEN1, WNT7A, ARHGAP35, FYB1, PAX6, KLF15, CETN1, INVS, TEP1, ATG3, PIGZ, EXO1, ALK, FBLN5, POLA1, AHNAK, SESN2, WNT1, AP4B1, STAT3, CRKL, RBL2, AP2B1, JUNB, TRPS1, NR4A2, NEDD9, MYO18A, CDK5, ZNF41, ROCK1, MAP4K4, SI, IRF6, PURG, PACS1, PSD3, TXK, CLTCL1, UBE4A, TRPM2, TTLL9, CDC25A, CSNK1G3, FOXO3, FLT1, TNFRSF10A, HK3, CPSF3, RIPK4, SHC3, ZNF70, PTPRK, BTC, RHOA, FBXW7, CA9, PIWIL3, NGF, JMJD1C, CDC27, TFF1, PXN, PIK3C2A, HEATR5B, JUP, ATM, LRRC8C, NOC2L, FADD, LEF1, CHD3, KRAS, IRAK2, PIKFYVE, RXRA, SMARCA4, NFU1, CA4, BCAR1, KSR2, SOSTDC1, NEK2, EPC1, MADD, GBP6, CYFIP1, MAP4K3, PDE11A, IGF1, USP49, SUPT7L, NOTCH1, UIMC1, RIF1, POLR2E, CDC42BPB, GRM1, DGKH, CES3, ADAR, PASK, U2AF1, PIK3CG, TRAF6, ODAD2, MYO3B, ZNF91, DSCAM, SERPINA3, YWHAQ, NR1H3, CDK1, MAPK10, NAV3, SEC23IP, DST, PLSCR1, CYP7B1, PAX3, GGNBP2, TSSK3, MLXIP, TLR4, MMRN1, ACTA1, AKT3, IL12RB2, SMAD3, SOCS3, RAD51, CRTAM, GRK2, RPS6KA6, HSP90AA1, TSC2, HRAS, CDC42BPG, ATP8B1, RPS6KA2, IRS4, STK32B, ETNK2, MC2R, TANC1, CALM2, SLC35B3, EXOC2, ERCC3, TGM1, PRKCQ, VPS13B, BPIFB3, UGT3A2, SLC5A4, PIK3R3, APOE, ARHGAP21, LCK, PIK3R4, TOP2A, PI4KB, MAX, EIF4E1B, MLKL, NLRP3, PSTPIP1, DPYSL5, BRD2, PIK3CD, RINT1, TNNI3K, RB1, SFN, EPHA2, NCF4, ANK1, PLXNA2, ZFPM2, SIPA1L1, UNC13B, EPB41L3, SHH, KCNIP3, SLIT3, PKD1, RAD52, MAP3K20, ABCG1, UBR5, XRN1, FAM47C, DLG1, MTOR, DNMT3A, ABL2, TCF7L2, STAG2, AURKA, CREBBP, HUWE1, DBH, CBLC, EPB41, HMGB1, IQUB, CDH8, DSTYK, DUSP9, TDG, TRIM13, QSOX2, SON, STK10, SNCAIP, SLC4A5, TP53RK, DYRK2, UBC, MARK1, LHX9, IRF3, RNASE9, KDR, ATAD2, ZNF197, DAPK3, PLCD4, FES, BUB1B, GAB1, SMARCB1, TAF1B, PKN3, FGR, SOX5, TGFA, NPM1, TP63, ACVR1C, KLF6, OSM, MYCBP2, CSRNP1, CBLB, RPS6KA1, MBD4, SMO, GPNMB, BPIFB2, POLR2B, MRE11, ROR1, MYC, NFKBIB, CALR, CASP8, TRAF3IP2, AKAP8, PLCG1, MIB1, KLHL9, ZNF425, SAMD9, MAP3K1, TNF, GTF2F2, MAPK13, CDKN1B, SRMS, METTL2B, PTPN6, PARP1, UNC5B, AP1G1, WDR88, RFC1, L2HGDH, NT5DC3, PRKAA2, SP4, TERT, STARD6, CSF2RB, LRBA, TDO2, CDC42, COL24A1, E2F1, RBL1, CSNK2A2, POLR2D, IRAK3, PIK3R2, BIRC3, TRAF1, ZRANB2, TGFB1, PKP4, WNK4, NCOA6, EGLN2, PRPH2, MPDZ, SMAD2, TNK2, ZNF14, COL14A1, ROCK2, LAMB1, OPTN, NPHP3, F8, PACS2, LRP2, AKAP9, PARP10, ECE2, TRIM23, ARHGEF7, CORO2B, ALG11, CAMK1G, H1-2, ZEB2, PIK3C2B, UBAP2, SPTBN1, WDR12, FURIN, CENPF, FRZB, PTPN11, SIRT1, PRKCI, PCDHGA10, TNFAIP3, ANGPT4, BACE2, CD82, SSH3, MS4A1, INSRR, CLK3, RPS6KC1, UBL4B, KAT5, ANGPTL4, LAMC1, SRRM1, GRB10, RET, SPTAN1, SOX9, PTCH1, SNX19, DMPK, MERTK, PIAS3, AASDH, FRAT2, TEK, MMP2, MXD1, PPARGC1B, RB1CC1, EDC4, CARM1, BBS9, KLHL29, AKIP1, BCHE, ALPK1, CIB1, AHCTF1, OVGP1, SF3A1, MAP2K1, H2BC21, TTN, OTOP2, NBN, PDE3B, MAPKAPK2, WNK2, MAP3K10, ZDHHC15, PICK1, SHC4, HNF1B, RPS6KA3, PPBP, GSK3A, STARD8, DMXL2, GUCY2C, FKBP8, MAP3K7, GRIN3A, GMCL1, BLM, DEFB118, TTC17, IGSF3, TNIK, SCAF11, NR5A1, NRG1, TOPORS, SORBS2, TNFSF10, EGF, PLXNA4, GLI3, STK3, ARRB2, DNAJA3, RPS6KB1, FOXJ2, H1-6, PTPRZ1, BMX, THRB, CDK5RAP1, GRIN2B, EXOC4, NUP205, BPIFB1, SUPT5H, HSP90AB1, TEX14, ANKRD30A, HTT, MAP3K6, TMPO, NCAM1

Column: srep10204-s2.xls-Methods_selection_BRCA-This_tab_shows_the_top_50_genes_in_each_method_for_breast_cancer_and_how_many_methods_they_can_be_selected
Caption: Supplementary Information
Genes (51): QPCT, HDAC2, PAK1, STAT3, SMAD3, JAK2, GRB2, NFKB1, MAPK14, SMAD2, NCOR1, TYK2, IL2, ABL1, SP3, SHC1, PRKCQ, MAPK8, CREBBP, ARAF, HDAC3, SP1, SMAD4, MAP3K4, SMARCA4, AR, BRMS1, HDAC1, E2F1, PIK3CB, CDC42BPA, HNF1A, RPS6KB1, JUN, PTEN, NCOR2, TLR4, ARID1A, RUNX1, AFDN, CDKN1B, NFKBIA, MAP3K1, PIK3R1, IL6ST, IRS1, ERBB3, NCOA3, IFNG, BTK, FOXA1

Column: srep10204-s2.xls-Methods_selection_BRCA-Unnamed_2
Caption: Supplementary Information
Genes (50): NEB, BAZ2B, MYB, CBFB, MYO6, RAI1, SETDB1, AFDN, ANKRD12, AOAH, CYFIP2, RUNX1, MED23, FRG1, TTN, ZFP36L1, ANK3, SELP, CTCF, PTEN, HCFC1, HNF1A, STAG2, TBC1D8B, NAV1, NCOR1, TBX3, MAST4, CDKN1B, BAZ2A, TBL1XR1, GNPTAB, UBC, LAMB1, MAP3K1, HECTD4, MAP1A, RBM5, ARID1A, NCOR2, CAD, CHD1L, RBMX, FOXA1, NF1, CCAR1, SF3B1, SRGAP1, PABPC3, CCDC66
